Gene lists read by software from the paper's tables and supplementary files (Rummagene). Names were converted to human gene symbols, whatever the organism studied; row order is not kept.

Genes (161): ACAP1 ACSL1 ADK AIMP2 ANAPC11 ANXA5 APOBEC3G ARF5 ARHGDIA ARID1B ARID5A ATG5 ATP6V1C1 BCL2A1 BIRC3 BRD7 BTG1 BTG2 C8orf33 CACNA1H CCL5 CCT2 CD2 CD37 CD3D CD3E CD74 CD79A CD79B CEBPD CLEC2D CLIC4 CNPY3 CORO1A CST7 CSTA CTSW CXCL13 CYBA CYTIP DCAF13 DGCR6L DHRS1 DSTN EFHD2 EIF3J EIF4E EMP3 EVA1B FAU FKBP11 FKBP2 G3BP1 G3BP2 GADD45A GDI2 GPR137B GSN GSTO1 GZMA GZMK HAPSTR1 HCLS1 HCST HNRNPD HSPA9 IFNG IFT43 IGFBP5 IGFBP6 IGLL5 IL18 INPP1 ITGAX ITM2C JUND KRT15 LARP4 LARP6 LEF1 LGALS2 LST1 LTB MAPK6 MDK MPG MYL6B MYLK3 MYO1G MZB1 NCOR2 NEDD9 NFKBIA NGDN OR51E1 PABPC1 PAFAH1B1 PANX1 PGK1 PHACTR2 PIGR PIM2 PLGRKT PNKD PPIB PRDX1 PRKG1 PSMB10 PSMC3 PTK2 PTMA PTPN6 PTPN7 RBP1 RELB RPL11 RPL14 RPL29 RPL3 RPL34 RPL35 RPL36 RPL38 RPL41 RPLP1 RPLP2 RPS11 RPS14 RPS18 RPS28 RPS9 SDF2L1 SEC24A SERPINA1 SERTAD1 SIRAL2 SLC38A2 SNX3 SNX9 SORBS3 SRSF5 SYNJ2 TBC1D10C TBCB TCEAL8 TCHH TFF1 TGFB1 TMEM160 TMEM91 TNFRSF18 TNIP1 TRAF1 TUBA1C TWF2 TXNRD1 TYMP USF2 VIM ZMAT3 ZNF428
Column: Table2.XLSX-Sheet1-id
Caption: Click here for additional data file

Paper: PMC9523223
